Paper: PMC3245219
Gene lists read by software from the paper's tables and supplementary files (Rummagene). Names were converted to human gene symbols, whatever the organism studied; row order is not kept.

Column: pone.0028279.s003.docx-0-Gene_Name
Caption: day 5, with 132 probesets significantly changed between InIs and OIs (Fig. 4 and **Table S2**)  Treatment-dependent differential gene expression at all three time-points. Differentially expressed genes at each time point are shown for the comparison of InIs versus OIs (P<0.01, −2≤ fold change ≥2, N = 6).(DOCX)  Click here for additional data file
Genes (93): ARL6IP5 ATP7B BCO2 BEX3 CD86 CDH4 CITED4 CLIC4 CNP COPG1 CTNNA3 CXCR4 CXXC4 CYP2D6 EIF2AK2 FIBCD1 FLI1 FRK GSTA4 GZMB H2AC6 HERC6 HLA-B HPGD HSH2D HYAL1 IFI27L2 IFI35 IFI44L IFI6 IFIT1 IFIT2 IFIT3 IFITM3 IFNLR1 IRF7 ISG15 ISG20 KCNH5 LCAT LGALS9 LITAF LRMDA MEF2D MEIS1 MORC3 MTSS1 MX1 NANS NREP OAS1 OGFR OLR1 PARP12 PARP3 PCDH15 PFKFB4 PLLP PML PNPT1 PRKAR2B PSD PSMB9 RAB3C RIGI RIPOR2 RNF213 RNF31 RPL24 RPS27 SAMD9L SFTPD SLC26A2 SLC37A2 SMARCAL1 SORL1 STAU2 SULT1E1 TLE1 TMED8 TPBG TRIM21 TRIM22 TRIM26 TRIM4 UBE2L6 USP18 VAPB XPR1 XRCC2 ZBP1 ZDHHC9 ZFP36

Column: pone.0028279.s003.docx-1-Gene_Name
Genes (8): DCXR DDIT4L GPT2 H1-0 ITGB4 PAX2 SATB1 STARD10

Column: pone.0028279.s002.docx-0-Gene
Caption: recommendations. Primers for ACTB, G1P2, DDX58, IFIT1, IRF7, ZBP1, IRP6, MX and USP18 (Sigma-Aldrich, **Table S1**)  PCR primer sequences. Porcine gene-specific primers were designed using Primer Express Software v3.0.(DOCX)  Click here for additional data file
Genes (8): ACTB IFIT1 IRF7 ISG15 MX1 RIGI USP18 ZBP1
